Gene lists read by software from the paper's tables and supplementary files (Rummagene). Names were converted to human gene symbols, whatever the organism studied; row order is not kept.

Genes (61): CCL1, CCL11, CCL17, CCL19, CCL2, CCL20, CCL22, CCL24, CCL25, CCL27, CCL5, CD40, CSF3, CX3CL1, CXCL1, CXCL11, CXCL13, CXCL16, CXCL9, DPP4, FASLG, FLT1, FLT4, ICAM1, IGFBP3, IGFBP5, IGFBP6, IL10, IL13, IL15, IL17A, IL17RB, IL2, IL3, IL4, IL5, IL6, IL7, IL9, KDR, KITLG, MET, MMP2, MMP3, PF4, PPBP, SELE, SELL, SENP6, TIMP1, TNFRSF11B, TNFRSF18, TNFRSF19, TNFRSF8, TNFSF11, TPO, TSLP, TYRO3, VCAM1, VEGFD, XCL1
Column: NIHMS1812311-supplement-5.docx-0-Protein
Caption: simvastatin had reduced levels of proinflammatory cytokines, including TNF-α and IL-6 (Figure 5D and **Table A2**)

Paper: PMC9615480
